Paper: PMC5006378
Source: Rummagene, which extracts columns of genes from supplementary tables. Genes are given as human symbols even where the study used another organism, and not in the table's order.

Column: 13059_2016_Article_1046.nxml--Example_proteins
Caption: fusing writer or eraser domains with DNA-targeting elements. Engineered readers remain largely underdeveloped (Table **2**)  Molecular readers of chromatin modificationsCHD1JMJD2APHF20L1TAF3GCN514-3-3 ζ53BP1TAF1 (subunit of TFIID)BPTFSAGA complex
Genes (6): BPTF, CHD1, KAT2A, KDM4A, PHF20L1, TAF3
